Paper: PMC12235235
Source: Rummagene, which extracts columns of genes from supplementary tables. Genes are given as human symbols even where the study used another organism, and not in the table's order.

Column: etm-30-02-12913.nxml-Table_II-Node_1
Genes (5): HAT1, RBBP4, NEDD1, RPA1, TMEM237

Column: etm-30-02-12913.nxml-Table_II-Node_2
Genes (7): POLD3, RPA1, SF3A3, BAZ1B, MCM3, ELAVL1, USP1
